Paper: PMC8891514
Source: Rummagene, which extracts columns of genes from supplementary tables. Genes are given as human symbols even where the study used another organism, and not in the table's order.

Column: fimmu-13-829923.nxml--Target_molecules
Caption: the link between HBX and sensitization of JAK-STAT signaling has been well established ( **Table 1**)  The detailed information on the regulation of JAK-STAT signaling mediated by HBXJAK1JAK2TYK2STAT1STAT3STAT5b
Genes (9): IL34, IL6, JAK1, JAK2, LASP1, SH2D5, STAT1, STAT3, TYK2

Column: fimmu-13-829923.nxml--The_regulated_molecules_in_JAK-STAT_signaling
Genes (5): JAK1, JAK2, STAT1, STAT3, TYK2
